Paper: PMC11589067 (part 2 of 2)
Gene lists read by software from the paper's tables and supplementary files (Rummagene). Names were converted to human gene symbols, whatever the organism studied; row order is not kept.

Column: GEPI-48-414-s002.xlsx-ST2-Unnamed_19
Genes (150): ABCD2, ADA2, ADAP2, ADGRG5, AKNA, AOAH, ARHGAP15, ARL11, ASCL2, ASGR2, BLK, BTK, C19orf38, C1QC, CARD16, CASP1, CCDC170, CCR7, CD14, CD180, CD19, CD200R1, CD247, CD33, CD4, CD52, CD69, CD7, CD86, CEACAM21, COP1, COTL1, CRLF3, CSF2RB, CST7, CTSS, CTSW, CXCL9, DAPP1, DCANP1, DOCK2, DOK2, DTHD1, FAM78A, FCMR, FGD2, FNBP1, FUT7, GAB3, GAL3ST4, GAS7, GBP2, GIMAP2, GLIPR2, GPR132, GPR174, GRAP2, GTSF1L, GZMH, GZMM, HAPLN3, HCK, HCLS1, HENMT1, HLA-DPA1, HLA-DPB1, HLA-DRA, HSF5, ICAM3, IFI16, IL16, IL18BP, IL27, INPP5D, JAML, JCHAIN, KIF21B, KLHL6, KLRG1, KLRK1, KYNU, LCP2, LGALS9, LGALS9C, LILRB1, LILRB2, LTB, LYN, MS4A1, MS4A6A, NCR3, NELL2, NFAM1, NKG7, NLRC3, NPL, PACC1, PARP1, PIK3CD, PIK3R5, PLCB2, PPP1R18, PRKCB, PRR5L, PTGR2, PTPRC, PTPRCAP, RABIF, RASAL3, RBM34, RFX5, RUNX3, SAMD3, SCML4, SECTM1, SIDT1, SIGLEC1, SIGLEC10, SIGLEC9, SLA, SLC15A3, SMAP2, SNAP47, SP110, SPIB, SPN, STAT1, STAT4, STX6, TAP1, TASL, TBXAS1, TESPA1, TIFAB, TIPRL, TMEM156, TNFRSF13B, TNFRSF1B, TOX, TPM3, TRAFD1, TRANK1, TTC24, UNC13D, VNN2, VSIG4, WDFY4, WIPF1, WNT1, ZNF683

Column: GEPI-48-414-s002.xlsx-ST2-Unnamed_21
Genes (191): ABHD14A, ABHD14B, ABHD5, ACKR2, ACY1, ALAS1, ALS2CL, ANO10, ARPC4, ATP2B2, ATRIP, BAP1, BRK1, BRPF1, CAMK1, CAMP, CAND2, CCDC13, CCDC51, CCR1, CCR2, CCR3, CCR5, CCR9, CCRL2, CDC25A, CDCP1, CELSR3, CHCHD4, CIDEC, CLEC3B, COL7A1, CPNE9, CRELD1, CRIPTO, CXCR6, CYP8B1, DCAF1, DNAH1, DOCK3, DUSP7, EMC3, EXOSC7, FANCD2, FANCD2OS, FBLN2, FBXW12, FYCO1, GASK1A, GHRL, GLT8D1, GLYCTK, GNAI2, GNAT1, GNL3, GPR62, GRM2, HDAC11, HHATL, HIGD1A, HYAL1, HYAL3, IFRD2, IL17RC, IL17RE, IP6K2, IQCF1, IQCF2, IQCF3, IQCF5, IQCF6, IQSEC1, IRAK2, ITIH1, ITIH3, ITIH4, JAGN1, KIAA1143, KIF15, KIF9, KLHL40, KRABD1, LARS2, LHFPL4, LIMD1, LRRC2, LSM3, LSMEM2, LTF, LZTFL1, MANF, MAP4, MKRN2, MKRN2OS, MTMR14, MUSTN1, MYL3, NCKIPSD, NEK10, NEK4, NISCH, NKTR, NME6, NT5DC2, OGG1, PARP3, PBRM1, PCBP4, PFKFB4, PHF7, PLXNB1, POC1A, POMGNT2, PPARG, PPM1M, PRKAR2A, PRRT3, PRSS50, PTH1R, RAD54L2, RAF1, RBM15B, RFTN1, RPL29, RPL32, RPUSD3, RRP9, RTP3, SACM1L, SEC13, SEC22C, SEMA3B, SEMA3F, SEMA3G, SETD2, SETD5, SHISA5, SLC26A6, SLC38A3, SLC4A7, SLC6A11, SPCS1, SPINK8, SRGAP3, SS18L2, STAB1, SYN2, TADA3, TAMM41, TATDN2, TCAIM, TEX264, TGM4, THUMPD3, TIMP4, TLR9, TMA7, TMEM158, TMEM40, TMEM42, TMEM43, TMEM89, TMIE, TNNC1, TOPAZ1, TREX1, TSEN2, TTLL3, TWF2, UCN2, UQCC5, UQCRC1, VGLL4, VHL, VIPR1, WDR82, WNT7A, XCR1, XPC, ZBTB47, ZDHHC3, ZKSCAN7, ZNF197, ZNF35, ZNF445, ZNF501, ZNF502, ZNF589, ZNF660, ZNF662, ZNF852

Column: GEPI-48-414-s002.xlsx-ST2-Unnamed_22
Genes (248): ACSS2, ADAMTS3, ADH1C, AEN, AGPAT3, AGXT2, AKNA, AKR1B1, ALPK2, ALPL, AMACR, AMDHD2, AMPD3, ANKS6, APOM, AQP1, ARFGAP3, ARHGEF10, ARHGEF4, ARID3A, ARMC2, ART3, ASPNAT, ATP10B, ATP4B, ATP6V0A4, ATXN7L1, AVPR1B, BACH2, BAIAP2L2, BAP1, BCL2, BEST3, BMF, C22orf23, CADPS2, CALCOCO2, CAMK2D, CAPN13, CAPN15, CAPN8, CCL15, CD55, CERS2, CIDEB, CLDN10, CLDN8, CLPTM1L, CMBL, COG8, CORIN, CORO6, CRB1, CREB5, CUBN, CYTIP, DAB2, DAO, DEF6, DENND2A, DGKD, DGUOK, DMPK, DNAJB5, DNM1, DPP9, ECHDC2, EEFSEC, EGFR, ELF1, ELMO2, ENPP3, EPAS1, EPN3, ERC2, ETNK2, EXOSC2, FAM43B, FAM81A, FARS2, FBXL5, FBXW4, FGFR2, FHIP1A, FKBP14, FLNB, FOXO3, FUT3, FUT6, FZD8, GAL3ST1, GALNT14, GATA3, GBA3, GGT1, GIPC2, GLIS1, GLTP, GNS, GPANK1, GPRIN2, GRB14, GSPT1, GSTCD, GUCD1, HIPK2, HNF4A, HNRNPLL, HOXB5, HSPA2, IDNK, IGF2BP3, IGFBP4, IL17RE, IL32, ING3, INHA, IRAG1, ITGB6, ITPRID2, ITSN2, KBTBD11, KDM6B, KHK, LAPTM4B, LGALS2, LIME1, LRRC47, MECOM, METRNL, MGP, MICAL3, MIDN, MINK1, MIOX, MOB3A, MPND, MPST, MRO, MSRB1, MTOR, MUC15, N4BP2L1, NAALADL2, NAPSA, NAT8, NCKAP5, NECAB2, NECTIN4, NFASC, NOSTRIN, OBSCN, PANK1, PC, PDF, PDSS1, PDXDC1, PDZK1IP1, PKP3, PLAAT2, PLCG2, PLIN1, PLOD3, PMEL, PPM1H, PREP, PRKAG2, PSPH, PTGDR2, PWWP2B, QRICH1, RAB11FIP3, RDH13, RGS12, RGS14, RHOBTB1, RHOBTB3, RHPN2, RIOX1, RNASE4, RNF19B, RORA, S100A6, SCAPER, SCARB1, SCML4, SEC16B, SEMA4A, SEPTIN8, SERPINA5, SFT2D2, SH3BP5L, SLC12A3, SLC12A7, SLC15A2, SLC16A5, SLC22A11, SLC22A2, SLC25A34, SLC25A42, SLC2A4RG, SLC2A9, SLC37A4, SLC67A1, SLX9, SMAD5, SPATA33, SPIRE2, SPTBN2, STXBP6, SUSD2, SV2A, SVOP, SYT7, TAMM41, TCF12, TKFC, TLR5, TM4SF18, TM4SF5, TM6SF2, TMEM106A, TMEM213, TMEM52B, TMPRSS4, TOLLIP, TOP1MT, TPRG1L, TTBK1, TTC39C, TYMS, UBAC1, UBP1, UGT2B7, UNC5CL, USH1C, USP40, VAMP5, VCAM1, VCL, VMO1, VTCN1, VTI1A, WDR90, WHR1, WIPF3, WNK1, ZFYVE28

Column: GEPI-48-414-s002.xlsx-ST2-Unnamed_23
Genes (146): A1CF, ABCC2, ABCC6, ABLIM3, ACAD11, ACE2, ACSM2A, ACSM2B, ACSM5, ACY3, ADM2, AFF3, AGMAT, AGMO, AGTR1, AGXT2, ALPK2, AMDHD1, AMN, ANG, ANKS4B, APOM, ASPA, ASPNAT, AVPR1B, BAIAP2L2, BBOX1, CCL15, CDCA2, CDH2, CDHR5, CDK18, CGREF1, CIDEB, CLDN2, CLRN3, CLTRN, CMBL, CREB3L3, CUBN, CYB5A, CYP2J2, CYP4A11, DAB2, DDC, DNAJC22, DPYS, ENPEP, ENPP3, EPB41L4B, ETV4, EXOC3L4, EXOSC7, FMO1, FMO2, FUT6, GATM, GBA3, GGT1, GIPC2, GLB1L, GLIS1, GLT8D1, GLYAT, GLYATL1, GPR87, GSTA2, HAAO, HAO2, HHLA2, HIGD1A, HNF1A, HNF4A, HNF4G, HOXA4, HOXB9, KCTD1, KHK, LGALS2, LPIN1, LRP2, LYG1, MAPT, MGST1, MYO3A, MYOM3, NAT8, NHERF4, NLRP6, NRXN2, NXNL2, OXNAD1, PDZK1, PHKA2, PKLR, PLIN2, PNMA2, PRODH2, PRUNE2, QRFPR, RBP5, RGL1, RIT1, RUNDC3B, S100A5, SCARB1, SCGN, SETMAR, SHMT1, SIX4, SLC10A2, SLC17A1, SLC17A3, SLC17A4, SLC22A11, SLC22A2, SLC22A4, SLC27A2, SLC28A1, SLC2A2, SLC39A5, SLC47A1, SLC5A10, SLC5A12, SLC6A13, SLC6A3, SLC7A9, SPCS1, SRGAP3, TAL2, TCEA3, TFEC, TINAG, TM4SF5, TMEM117, TMEM176A, TMT1B, TNFAIP6, TRIM10, TRIM15, TRIM55, UGT1A9, UGT2A3, UPB1, VCAM1, ZDHHC3

Column: GEPI-48-414-s002.xlsx-ST2-Unnamed_25
Genes (44): ACYP1, ADCK1, AHSA1, AKAP5, ALKBH1, ANGEL1, BATF, CIPC, EIF2B2, ERG28, ESR2, FLVCR2, FOS, GPATCH2L, GSTZ1, HSPA2, IFT43, IRF2BPL, ISM2, JDP2, MLH3, MTHFD1, NEK9, NGB, NOXRED1, POMT2, PPM1A, PPP1R36, SAMD15, SLIRP, SNW1, SPTLC2, SYNE2, TGFB3, TMED10, TMED8, TMEM63C, TTLL5, VASH1, VIPAS39, ZBTB1, ZBTB25, ZC2HC1C, ZDHHC22

Column: GEPI-48-414-s002.xlsx-ST2-Unnamed_26
Genes (214): ABCA10, ABCB5, ACIN1, ACVR1C, ADAMTS13, ANKRD53, APOL3, APPBP2, AREL1, ARRDC2, ARRDC3, ATP6V0D2, ATP6V1B1, AZU1, BIVM, BMS1, C14orf180, C15orf62, C2orf42, C5orf15, C5orf58, CARHSP1, CAVIN4, CC2D2B, CCDC127, CCL11, CD1B, CD1E, CD5L, CDCA4, CEP120, CFAP299, CHST13, CLEC4E, CLEC9A, CLIC4, CLIC5, CLUL1, CNIH1, COL9A2, COXFA4L3, CPNE8, CWC22, CYP4A22, CYP4F2, CYYR1, D2HGDH, DCAF11, DDX1, DDX46, DEFA1B, DHRS2, DHRS7, DNAL1, DOCK8, DSCAM, DTD2, DTL, DYNC2H1, EBF3, EHMT1, EIF2B2, EIF4EBP3, EML5, EMP3, EPRS1, EPX, ERN1, ERO1A, ETV7, FABP4, FASTKD2, FBXO28, FCRL1, FGFR4, FHL5, FRG2C, FUT9, GBP2, GC, GCOM1, GDF15, GOLGA6B, GSTZ1, HK2, HLA-C, HMCN1, HPN, HPS4, HSP90AA1, HTR1F, IFNGR1, INTS7, IRF9, ISCA2, KANK1, KDR, KIF16B, KLC1, KLF1, KLRF1, KPNA7, LAMTOR5, LMO2, LPCAT1, LRP10, LRRC55, LY6K, LYG2, MACC1, MACROH2A1, MAP3K1, MAX, MDGA2, MED6, MFSD12, MGAT2, MKRN3, MLKL, MNMIP1, MON1A, MSTN, MYOT, NEDD8, NKD1, NLRP4, NME5, NTF3, OR2A25, OR56B1, PAG1, PARP14, PCDHGB4, PDIA4, PDK1, PDLIM1, PFDN5, PLAAT4, PLEKHA5, PLEKHF1, PON2, PPP1R17, PRSS50, PSMA8, PTX3, RAB12, RAB3GAP2, RALGAPA2, RAPGEF5, RBM25, RBMS2, RFTN2, RGS16, RGS4, RHBDL1, RNF126, RNF14, RNF32, RPE65, RPS29, RRM2B, RTL10, S100A13, SAA4, SAMD4A, SCLT1, SCRG1, SEC24A, SERPINB1, SGPP1, SIRPA, SLC26A7, SLC30A10, SLC39A10, SMPD4, SNAP47, SP1, SPATA18, SPATA2, SPATS2L, SPTLC3, SQLE, SSBP4, STARD3NL, STK4, STON2, STRAP, STXBP2, TAF1B, TC2N, TCF19, TCN1, THAP4, THEM6, TIGD1, TMIGD1, TMPO, TNFRSF10A, TOMM70, TRPC4, TSACC, TXNDC15, UBE2B, UBE2D2, UBR4, UNC13D, USP31, VIM, VPS37C, WBP1L, WDR93, ZC3H15, ZFYVE26, ZNF506

Column: GEPI-48-414-s002.xlsx-ST2-Unnamed_27
Genes (177): ABCA3, ACOT2, AGBL5, AKT1, ANGEL1, AP5M1, AREL1, ARF6, ARMC3, ATP6V1D, B9D2, C19orf33, C4A, C5orf15, C9orf40, CALML4, CAND2, CBARP, CCDC30, CCDC89, CCNK, CEP170B, CEP78, CFAP206, CFAP210, CFAP53, CFAP90, CFI, CIMIP6, CLCC1, CLEC12A, CLIC1, CLSTN3, CNIH1, COX16, COXFA4L2, CP, CPSF2, CTNNAL1, CYP3A5, DCAF11, DCAF4, DNAAF19, DNAAF2, DNAH5, DRAM1, DRC3, DTD2, DYNLRB2, EFCAB12, EFHC2, EIF4EBP3, ELOVL4, ERG28, ERGIC1, EXOG, EXOSC3, FABP7, FANCM, FBXO10, FBXO16, FCF1, FGFR4, FLOT2, FTO, GCNT3, GEMIN2, GGTLC1, GMFB, GNAZ, GNPNAT1, GOLGA5, GPATCH2L, GPR137C, H1-0, HEATR4, HEATR5A, HINT1, HMGN3, HSP90AA1, INAVA, IRX3, ISCA2, KIAA0319, LRRC23, LRRIQ1, LYSET, MAP3K9, MAP4K5, MAPK15, MBIP, MCTP2, MGAT2, MORN2, MOSPD1, N4BP2L1, NCBP1, NGEF, NHS, OXCT1, PALS1, PAPOLA, PARP2, PCNX4, PFKP, PIP4P1, PLA1A, PLA2G12B, POMT2, POU5F1, PPP1R14C, PPP2R3C, PPP2R5E, PRAP1, PRORP, PSMB8, PSORS1C1, RAB36, RASGEF1A, RASSF4, RCOR2, REG1A, RGS14, RIBC1, RIOX1, RNF128, RNF149, RNLS, ROPN1L, RSPH1, S100A1, SACK1H, SLC23A1, SLC37A1, SLC4A11, SNAPC1, SPEF1, SPNS3, SPTSSA, SRP54, STRN3, STXBP2, STYX, SYNGR2, SYT7, SYTL5, TBX19, TCTN1, TCTN2, TDP1, TM9SF1, TMED10, TMED8, TMEM205, TMEM62, TNFSF10, TNIP1, TPK1, TRADD, TRNT1, TTC8, TUBA4B, UBAC2, UFC1, UHRF2, USP11, VAMP8, VIPAS39, VRK1, WDHD1, WDR89, YY1, ZBTB25, ZBTB43, ZFYVE26, ZMYND10, ZNF410

Column: GEPI-48-414-s002.xlsx-ST2-Unnamed_29
Genes (78): ACTR1A, ADRA2A, ALDH18A1, ARL3, ARMH3, AS3MT, ATP5MK, BBIP1, BORCS7, C10orf95, CALHM1, CALHM2, CALHM3, CCDC172, CFAP43, CFAP58, CNNM2, COL17A1, CUEDC2, CYP17A1, DPCD, DUSP5, ELOVL3, ENO4, FBXL15, FBXW4, FGF8, GBF1, GFRA1, GSTO1, GSTO2, HPS6, HSPA12A, INA, ITPRIP, KCNIP2, KCNK18, LDB1, MXI1, NEURL1, NFKB2, NOLC1, NPM3, NT5C2, OGA, PCGF6, PDCD11, PDCD4, PITX3, PNLIP, PNLIPRP1, PNLIPRP2, PNLIPRP3, POLL, PPRC1, PSD, RBM20, SFR1, SFXN2, SH3PXD2A, SHOC2, SHTN1, SLC68A1, SLK, SMC3, SMNDC1, SORCS1, SPMIP5, STN1, SUFU, TAF5, TCF7L2, TCTN3, TRIM8, VAX1, WBP1L, WNT8B, XPNPEP1

Column: GEPI-48-414-s002.xlsx-ST2-Unnamed_30
Genes (238): ABCG2, ACADS, ACAN, ACKR3, ACSBG1, ACTN1, ADAMTS12, ADAMTS2, ADGRL1, AHNAK2, AKIRIN2, AKT3, AMIGO1, ANKRD34A, AP4M1, APCDD1L, ARL17B, ATP13A2, B3GAT1, BCL9L, BFSP1, BICDL1, BLM, BMPER, C1QTNF1, C1orf226, C1orf54, CACNA1S, CALHM5, CCDC102B, CCDC17, CCDC80, CCL21, CCL3, CCN2, CCNE1, CCRL2, CD244, CDKL2, CEBPA, CHST1, CLSTN3, CNDP1, COL13A1, COL5A1, COL6A1, COL8A1, COQ8B, CPNE5, CREB3L2, CSNK1E, CTNNA3, CTNND2, CYP21A2, CYP2D7, DACT1, DAPL1, DCAF4L1, DENND5A, DES, DGAT1, DISC1, DLGAP3, DNAI7, DOCK3, ECM1, ECT2L, EFEMP1, EIF4G1, ELOVL3, ENPP1, ENTPD1, ENTR1, ENTREP3, EPB41, EPS15, F2R, FAM114A1, FAM180A, FFAR3, FGFR1, FHL3, FKBP10, FKBP4, FMO3, FOXJ3, FRY, GALT, GLTPD2, GPR153, GSDMC, GSR, GUCY1B1, HAPSTR1, HECA, HENMT1, HIC1, HRCT1, HTR1D, IL17D, IL20RA, IL4R, IMPDH1, INTS3, ITGB4, ITIH3, JAKMIP1, JUP, KCNA2, KCNJ16, KCNMB1, KCNQ3, KCTD15, KIRREL2, KLF6, KLF7, KLHL32, KRT36, KRT81, KRT86, L1TD1, L3MBTL4, LAMB1, LGALS3, LGR5, LIFR, LILRB5, LIMK2, LY9, LY96, MACROD2, MAP1B, MAP3K7CL, MARVELD1, MLLT1, MMP28, MOCS1, MOGAT1, MT2A, MTA2, MYL12A, MYO1E, MYOC, NAIP, NALF1, NAV1, NEBL, NELL2, NHLH1, NPAS2, NTM, NTRK1, OR10AD1, OVGP1, PABPC3, PALD1, PCMT1, PDE1B, PDE8B, PDLIM3, PDLIM7, PEG3, PGS1, PHYHIP, PLEKHA6, PLIN4, PLK3, PLXDC1, PLXNA4, PMM2, POU2AF1, PPP1CB, PPP3CA, PRDM6, PRR5L, PTGS2, PTP4A3, R3HCC1L, RAB11FIP1, RBM20, RBPJ, RECQL5, RFESD, RHBDF1, RILPL1, RTN4RL1, SACK1A, SAXO4, SCN7A, SCOC, SERPINH1, SH2D4B, SIGLEC11, SIX5, SLAMF1, SLC17A4, SLC1A2, SMYD3, SOD3, SPACDR, SPATA31H1, SPESP1, SRM, SSC5D, STX7, SULF1, SYNPO2L, TAGLN, TAS1R1, TBX10, TCOF1, TERT, TEX15, TGM1, THBS2, TICAM2, TIFAB, TM4SF1, TMEM123, TMEM171, TMEM71, TP63, TPSAB1, TRAT1, TRIO, TSHZ2, TXLNA, UBE2N, USB1, USP6NL, UTS2B, XCR1, XIRP1, ZBTB38, ZNF358, ZNF423, ZNF639, ZP1

Column: GEPI-48-414-s002.xlsx-ST2-Unnamed_31
Genes (170): AAAS, ABHD16B, ADCK5, AIP, AKAP8L, ALKBH6, ANAPC11, ANAPC2, AP3M1, AP5Z1, ARFIP2, ASAH1, ASCC2, AUP1, BRF1, BRMS1, CACTIN, CACUL1, CCDC107, CCDC124, CCDC9, CCSER2, CDC34, CDC37, CENATAC, CENPT, CHTF18, CLASRP, CLK3, CLPP, COMMD5, CPSF1, CSNK1G2, CTU1, CTU2, CYTH2, DDTL, DGCR6L, DNAJC4, DOHH, DPH7, DRAP1, DUS3L, E4F1, EEF1D, EIF2B4, EIF3G, ELOF1, ERCC1, FAM3A, FAM50A, FAU, FDX2, FMC1, GLI4, GTF2F1, GTPBP6, HAUS5, HDGFL2, HRAS, HSF1, IDE, IGHMBP2, INO80B, INTS11, IRF3, JMJD7-PLA2G4B, KAT2A, KIFC2, KPTN, LENG1, LIN37, MAP2K2, METTL17, METTL22, MIB2, MIGA2, MRPL53, MTA1, MUS81, NCAPH2, NEURL2, NOL12, NOSIP, NUBP2, OSGEP, OTUB1, OXA1L, PABPN1, PAGR1, PCED1A, PGGT1B, PHAX, PHPT1, PIN1, PNKP, POLR2F, PPAN, PPP1R12C, PPP5C, PQBP1, PRKAR1A, PRMT1, PROCA1, PRPF31, PSMC3, PSMG4, PTDSS2, QTRT1, RABAC1, REX1BD, RHOT2, RING1, RNASEH2C, RPL18, RPL35, RPL8, RPS11, RPS15, RPS16, RPS19BP1, RPS6KB2, RUVBL2, SART1, SCAND1, SCO2, SDR39U1, SELENOO, SGSM3, SH3GLB2, SIVA1, SIX5, SLC25A6, SNRNP70, SNRPD2, SPACA6, SRRM5, SRRT, SURF2, TCEA2, THAP7, TIGD5, TIMM44, TM9SF3, TMED1, TMEM175, TMEM259, TMUB1, TNKS2, TOP3B, TRMT1, U2AF1L4, U2AF2, UBXN1, UCKL1, UQCC3, USE1, USF2, VPS16, WDR74, YJEFN3, YJU2B, ZBTB17, ZFPL1, ZFTRAF1, ZGPAT, ZNF133, ZNF219, ZNF414, ZNF787

Column: GEPI-48-414-s002.xlsx-ST3-Unnamed_2
Genes (8): IKZF1, MZF1, PATZ1, RREB1, TF, ZNF202, ZNF263, ZNF281

Column: GEPI-48-414-s002.xlsx-ST3-Unnamed_8
Genes (11): EP300, FOSL1, FOSL2, FOXC1, HDX, JUNB, LHX6, LHX8, LIN54, PAX2, TF

Column: GEPI-48-414-s002.xlsx-ST3-Unnamed_20
Genes (27): DNMT1, E2F1, E2F2, E2F4, E2F6, EGR1, ELK1, GMEB1, KDM2B, KLF5, KLF7, KMT2A, MYPOP, NRF1, PATZ1, PAX5, SP1, SP2, TCFL5, TET1, TF, TFAP2A, TFAP2C, TP53, ZBTB1, ZBTB33, ZFY

Column: GEPI-48-414-s002.xlsx-ST3-Unnamed_26
Genes (27): ATOH7, CEBPA, EHF, ELF1, FLI1, FOXA1, FOXI1, FOXJ2, FOXP1, FOXS1, HSF1, IRF1, IRF2, IRX4, MECOM, NEUROG1, NKX2-2, NKX3-1, POU2F1, PRDM1, RUNX2, SOX1, SREBF2, TCF21, TCF23, TF, TWIST2

Column: GEPI-48-414-s002.xlsx-ST3-Unnamed_32
Genes (22): CDX2, CDX4, ESRRA, HNF1A, HNF4A, HNF4G, HOXB13, MAFF, MAFK, NKX2-5, NR2C2, NR2F1, NR3C1, NR6A1, OTP, POU2F1, TF, TLX2, TWIST2, USF2, VENTX, ZFHX2

Column: GEPI-48-414-s002.xlsx-ST3-Unnamed_44
Genes (29): CXXC1, DNMT1, E2F1, E2F2, E2F4, EGR1, EGR2, EGR3, EGR4, ELK1, ELK4, GMEB1, HES4, HINFP, KDM2B, KLF7, KMT2A, NRF1, OSR1, PATZ1, SP1, SP2, TCFL5, TET1, TF, TFAP2A, TP53, ZBTB1, ZFY
